Gene lists read by software from the paper's tables and supplementary files (Rummagene). Names were converted to human gene symbols, whatever the organism studied; row order is not kept.

Genes (1760): PARVG MPL PNPLA7 SEC61G TIMP4 LARS1 VWF SNX4 PCYOX1 CBX7 ABLIM2 ECM2 GLRB TSEN15 NARS1 GPX3 ALAD TOPBP1 NR4A2 POLR1C KLF9 DPH5 ZZZ3 FLYWCH2 PRKRA CAPRIN1 NOS3 MYL11 TNFRSF17 SCARA5 KAT6A STRAP IGSF3 VANGL2 B4GALNT1 EIF1AX C1QB IBTK BNIP3L GUK1 IGF2 SFXN1 ZNF671 CCT6A FDFT1 ACER3 IGFBP1 RBM5 MUSTN1 RHD PRSS57 IMPA2 CEACAM1 NOP56 FHDC1 PLCG2 C1orf53 ALDH1L1 BCAR3 RABGGTB PCK2 SIRPA BCAS4 IL17RA PSMB2 SERPINF1 NDUFB9 SASH3 PTGDS SLC33A2 TUT7 PRKCSH SIX1 LDHB KAT2B FCRLA CREBRF IGF2BP3 CCDC9B INPP5D CTPS1 MYH11 BCAT1 JCHAIN EEF1AKMT3 H2AZ1 MMP13 TBXAS1 GMFB PRKAB1 RAB20 GANAB TXNDC17 NCAPD2 SIK3 PCMTD1 RDH11 TENT5C ADAP2 VKORC1 TMED3 DNAJC22 ASPM S100A10 F13A1 EDNRA GYPA SAP18 TPP1 HSPA12B HS3ST3A1 CD48 PELO CDC50B CDKN3 HOXB8 ERGIC3 SYK MRPS23 CCT3 BCL6 SEMA4D RPL3L CCN5 APH1A ZNF135 TNNC1 JAG1 MGAT1 SPR PDCD2L BRD10 TTC23 SHROOM3 SYTL4 LYPD6B BMP7 KLHL23 LRP8 EMCN CDCA7 MIDN NDUFB10 ATP6V0D1 TMEM140 TSPAN7 GNG4 DIO2 ZFAND2A SUMF2 GMNN REC8 MYOM3 DDT THBS4 FRMD3 ARRB1 VASH2 CST3 INHBE MXD1 CYBB ANLN MSANTD3 PFKP SELL MACROH2A2 FOXC1 INTS8 POLR2H TSPAN5 YIPF4 COX7B CCNO ADAMTS4 PHTF2 DSCC1 TMC6 RTL8A MIF ICAM2 EVI5L MEPE KBTBD11 HOXC13 GTF2H3 NAT14 PRG2 HOXB5 GIMAP8 RAI1 DCTN4 CLNS1A CD38 ACAT2 VAMP8 ABCA6 ITPRIP PIGT C14orf132 CCNB1 CRYZ NUDT14 MRPL36 MYL2 NPR3 RTCA SNF8 ADIRF UCP2 ZFP36L1 PHF11 RDH10 SMO TSEN34 IRAG2 TNFSF10 MYCBP2 CD6 FCER1A GUCD1 SELENOP PHGDH RNASE6 BYSL YAP1 SLN ZRANB2 MRPL14 CDC7 CMYA5 MYO10 GEMIN6 COPS7B CD59 LAMC3 GGH ARL6IP6 ADH1B PRKCD CKS1B TRPV2 TMSB15A DEF8 FYCO1 PPBP ATP6V0E2 E2F6 HNMT DKK3 PSMD14 MTA3 LMNB2 PLPP3 SMARCE1 DYNLT2B TNFRSF1B RALB PGRMC1 MAOA NME1-NME2 ABI3BP PARP9 OLIG2 RASSF7 HOXB7 SMOC2 MRPL50 MFNG KPNA2 PPP4R3B BOD1 VAMP5 TMED7 FLOT2 TCF4 RNPEP MPLKIP NPIPB11 UBA6 IRAK3 CHI3L2 EPHA2 GPC2 C1orf54 DDOST KRT80 CRISPLD2 ADCY4 SNTB1 ASNS KEL SLC25A10 FOLR3 CEACAM8 FSCN1 PGAM2 TCIM LRRFIP1 MTIF3 ORM1 CTHRC1 CFD YARS1 ZMYND19 CNPY2 CAMSAP2 REEP6 RGS10 NFIA NR2F6 MCTS1 GGT5 PRSS35 PTGER4 TRIM63 KPNB1 NNAT RAC2 TBC1D10C TPX2 AP1S1 UCHL1 RHPN2 NKG7 MPO MTF2 TSLIG3A GPD1 HK3 RBM34 AKR1C3 NFIC WAS CLDN5 ALYREF TEX30 RAB15 PCSK7 GSTM2 CPEB3 ZNF385D PGLYRP1 CDA TMSB15B LAPTM4B CD72 GPAM ITGAM THRSP IRF9 CXCR4 ECSCR SIPA1 HBQ1 VPS72 MTARC1 SCARB2 CMC2 SPIN4 TM9SF4 MAP3K8 TCAP RPL10A DENR C1QA NUDT5 CRYAB TGIF2 RICTOR FCN1 GNAI2 RBX1 IGFBP7 TMEM147 PKM TMEM14B PROK2 HCLS1 MAP3K5 CORO1B GRAMD1A ALG5 LPAR6 TGM2 GALC DNAJB11 CALM1 PERP MICAL1 ADD1 HLA-DRB4 CNIH4 FOXF2 PRELID1 LYL1 PIP4K2C UBE2T SETBP1 CD163 TMEM204 ACAA1 PANX2 GZMK SMUG1 COX6A2 SLC29A4 TMEM97 NKX2-2 TRAPPC12 AK3 UROS AGK MLF2 CALM2 MGST2 LRP11 AIMP2 SND1 CD84 ASPSCR1 MYOZ3 ICAM3 PLBD1 ANGPTL7 FZD4 PTPRM PDZK1IP1 NEB VSIG4 SH3GL3 WDR48 PDCD5 SNORC MYL4 DLD COQ8A DTYMK NMNAT3 KLHL3 BNIP3 IKZF1 MIX23 HBA1 TAGLN ERH PNMA2 FEZ2 LDOC1 A4GALT SLCO2B1 MRPL51 CLEC5A BEX4 TMEM71 ZNF106 CLIC5 PCSK5 CTSV DEFA1B MCOLN1 SRL RAD51AP1 ACKR1 TRIP6 CD27 CD24 PRDX2 TOMM40 STRADB CA2 PDE4D DNALI1 HOXC6 C8orf76 AKR1B1 LRRC49 FASN PSMA5 GPD1L NUDCD2 CDH5 PAWR SPNS1 MAPRE2 MTHFD1L BEX1 CYYR1 ITPA PLPP1 SEC14L4 XK ENG NSUN2 DHCR7 SLC15A3 CA3 MRPS35 GLRX SERP2 MC1R PAPOLA GLDN NFE2L3 PTGES3 E2F5 CDCA5 UBE2E1 CHAD SLC7A7 CEBPD GALNT4 E2F1 NDRG2 CYC1 BET1 AEBP1 FAM107B CDC20 GPT2 ATP6V0A1 GNA15 OMD PITRM1 NKTR BTK NCF4 GJA1 FGR RARRES2 PARM1 AURKB PLIN1 WDR45B LSM4 NOTCH4 SAP30 LIPA KLHL41 PXMP2 P4HA1 IFT43 FPR3 CHPF CXCL5 BTG1 TF DCN IQSEC1 GMFG LYVE1 SPATA18 PARP1 ADGRE2 MTDH MRPS18A F12 HPRT1 RCC2 ENTPD1 DACT1 PIGQ TFB2M RHOJ APBB1IP SLC2A6 TNFRSF12A ARMC10 S1PR3 APOC1 PPP3CB STARD8 CLK1 PPAT GSTK1 COMMD2 JAK2 FOXF1 ATAD2 CACNG1 PSMC5 FGL2 EID2 ANKRD35 FUT7 ZMYM1 CKS2 S100A8 CA4 FES RPS18 FGD1 LILRA2 DTL CRIP1 TMEM38B CCL13 CPEB4 CLEC3B GIMAP5 SEC23B DNTTIP1 RPP40 NRROS AHCY HNRNPH3 XIRP2 RSPO3 LTAP1 ERCC5 RNF181 SPINT2 RFC4 LARP6 SGCE BGN FCER1G ADORA2B GIMAP7 IGFBP4 C15orf61 NDC80 ZBTB43 MB21D2 NCKAP1L PLAC9 P2RX1 GFPT1 DUS4L RPS27 CMTM2 NXN ZNF280B RYBP KLRB1 KCTD12 AP3S1 FBP1 SIDT2 NELFCD FUT4 ADA ZNF438 FITM1 PSMG3 EMP1 SLC3A2 BCL9 DDX27 MRPL13 KIF2C RXRA PNP ZC3H8 STAB1 TUFT1 ZNHIT3 ENDOD1 MTFR1 HDC CCL8 RCSD1 PCDH12 MRGBP PLCG1 CD209 FOXO4 APOD COL4A1 PHKA2 GYPB HLA-DQA1 TFF3 TNNT3 GIMAP6 LTF CFH HOXA4 LYPLA1 CTXN1 SIPA1L2 ULBP2 CCT8 FHL1 APOBEC2 GSN EGR1 SPTA1 RERGL DNMT1 NAP1L1 SLC25A34 MS4A3 HSPB6 SELENOF SLC66A2 RNF38 SCNM1 NISCH HSH2D UTP4 SLC25A28 PLEK KDM5D PCSK1N OSM PRTN3 MYDGF PTBP2 HLA-DPA1 SCARF2 ECRG4 AKNA PRICKLE2 SNRK STIL CAT SKP2 LRRC42 ART4 NMD3 VPREB1 RPS20 CTH PRAME RGL4 CCDC167 NR1H3 DNAJA4 KDELR2 P3H1 NETO2 COX6A1 REEP5 NCBP2 NRGN CEBPG MEX3B TUBA1A DPM1 ZFP64 KCTD20 SLC38A2 CALHM6 SNAPC2 PPP1R14B RARRES1 EPB42 GNPTAB STAT3 PSAT1 SNRPA1 MPP1 CENPN LHX2 HDGFL3 NFIB LEPROT RRN3 TCN1 NPL TNFAIP6 SUMO2 CDC50A MBP PIM2 CRIPT PODN GPSM3 BRD3 APLNR JAML SELENOW CYP27B1 NAT9 LTBP2 CEP55 HEBP2 TFAM KIF21A TNNI2 AURKA MKRN1 HIGD2A ELOC FOXO1 CCDC102A ALAS2 ACTN2 ZCCHC24 GPR84 PTGS1 LST1 FCGR3B RTRAF TGFB3 SEMA3G ACTR6 MRPS34 CCDC34 GIMAP4 SLC38A5 SLC25A38 FAM50A GCA ARMH1 MARF1 RPL26L1 LAPTM5 KCNK17 ZFR NMT2 MYL1 CHSY3 CDO1 ARHGAP15 SPEG CLDN12 RFESD SCD KCTD5 CD70 RENBP S1PR1 UBE2Q2 HMOX1 ATP6V1B2 METTL23 ITPKA STK26 SQLE RABEP1 ACAP1 ACOX2 BZW2 TMEM175 SACK1D ACP5 SSH2 CLEC14A MAD2L1 LYZ XAF1 CBLN4 BPI LARP4B EIF4EBP2 GALK1 TMED9 GPX8 TSPO2 PIGU TSC22D1 NME7 E2F7 HACD2 SELE DEPP1 TNMD ATP1B3 SORBS1 FADS1 PPP3CC CKMT2 PSMA6 HOXB2 RIPOR2 NCOA4 CHSY1 PIR CYTL1 BIN2 RB1CC1 MYH7 SEC13 TACC1 MYH1 MRPS21 LAMA4 IFNGR1 UAP1 ACSS1 PSMF1 PLIN2 EMC3 ABHD17C CD53 DEFA4 LAGE3 HLA-DRB3 IRF8 TIMCC GYPC TNS1 C1QC GOLPH3 CP TP53INP1 CCDC136 CORO1A PTGIS ASB10 PITPNM1 TAL1 ANK1 ZNF25 CYP4F3 DCUN1D5 SLCO2A1 COL2A1 DR1 CCL5 FCN3 PSPH TNFSF13B PYGM ZDHHC3 ABCA8 NADK SEMA4A MYL12A FAM91A1 FMOD DENND1C ENTR1 RBP7 KIT GRPEL2 VMO1 RPN2 JSRP1 PRRX1 LXN ARG2 USP1 NINJ2 NOL7 ACTN3 ANGPTL4 MORF4L1 STIP1 HCK HGS MYH2 PRKDC NFKB1 PRAM1 ARG1 TINF2 MXRA5 NAALADL1 SULF1 CDC42EP5 PSTPIP1 PCK1 CAMKK2 CSF1R TMEM106C SLC25A23 DXO RETN FAM124B CILP CDH2 C5 SF3B6 TRIM22 TYMS PRKCA INO80C SLC19A3 MTURN NTF3 TLN1 GEMIN2 CRBN CCL14 NFKBIA PDE7B TYROBP LCN2 LGR4 IMPA1 SLC10A4 DGLUCY RNASE1 DENND4C SHANK3 SOWAHC PRF1 SREBF2 CHD1 DUSP12 CD33 WDR74 TSFM SPRY1 TMEM14A FKBP4 MYBPC2 MYOT SERF1B THAP10 SLC11A1 FAM162B NOC2L SIK1 DDAH1 CKM SESN1 LPL EBF1 CTSK UQCRH SYNCRIP AGPAT5 SAP30L HSF2 CPXM2 RPL26 BAIAP2L1 PRG4 PDGFRB LEP AMPD1 ACCS TAF2 MTRR SH3BP4 ADHFE1 GP9 PBK CYB5R1 VPS37D ALOX5AP DPY30 GZMA TRIP13 CTSS IQGAP3 TMEM158 ILF2 CBLB GJA4 STXBP6 FABP4 CEBPA AZU1 SPOCK2 MVB12A IFI44L FHIP1B SLC22A4 RAB32 PREPL SHMT2 TSPAN3 NPC1 HLA-DMB OLFML1 TVP23B TFAP2A TIMM17B STAT2 GYPE NTAQ1 DCAF4 TTC38 TBC1D31 DNASE1L3 TMEM41B THOC6 EBF3 CD14 MYBPC1 CD300A HLA-DQB1 CRTAC1 LRRC32 PNPLA2 TGFBR2 FOS MYOC EFNB3 SNRPF ANXA11 RPF1 HLA-DPB1 AHSP EIF3H RPS21 ATF4 FADD TUBB1 BGLAP SMIM1 CPA3 PHF23 CGN MRPL2 TMEM44 SPI1 MARCKSL1 RPL14 MSH6 DOCK2 CCT7 C1orf162 CNST MAPK13 CHFR FECH PI16 SERPINA3 C9orf78 NICOL1 CXCR2 RAE1 RAB5IF COX7A1 SEC62 CAVIN2 TESC SPP1 FOXD1 SLC52A2 MMRN1 ATG16L2 ITPKB CD2 SCYL2 ZIC2 CRY2 RTN4 UBAC1 ST6GALNAC4 PLAAT3 SRP72 FRG1 HOXD13 CIDEA LMNB1 LIPE DLL3 STBD1 EVI2B TAGLN2 RNASET2 MST1 ADGRF5 H1-2 HBB PDCD6 RSL24D1 GOLT1B FAM13A APOLD1 FAF1 ADM2 RMI2 CLEC1B SAPCD2 HACD1 IL18RAP FOSB PODXL2 INKA1 RBBP7 CLEC12A KMT5B GZMH CAMP RAB3IL1 MYOZ1 PYCARD MCOLN2 BPNT2 LMOD3 RESF1 TMBIM6 TPRG1L FMO2 IFIT1B LRIG3 HBP1 CASP8AP2 CDRT4 TRIM38 SCRG1 YPEL4 ANPEP HYOU1 TUBA1C ANGPTL2 GSDME MMP9 KANK2 RGS18 PTMA ARHGAP27 PDK4 ULBP1 DEPDC1 SLC44A2 KIF20A LCP1 LILRB3 LEPROTL1 CENPS-CORT TMEM9B NAA10 SNX22 CDCA3 CEACAM6 ACVRL1 RBM17 RPP21 NT5C3B AQP1 CD300C ECI1 STXBP2 ZNF593 KLK4 PHF5A RHAG GATA1 PFN2 SPON1 CEBPE ZNF217 SINHCAF PPT1 SECISBP2 STAT5A HMX2 LMO2 HOXB9 RRP36 RHOG MKNK2 GSTP1 TMEM167A ZFP36 SOX4 CA1 STX10 NAGK XRCC6 MSMO1 UBE4B FGD3 PADI4 CD248 CALCRL LBP RIN2 ENO1 DEF6 COL17A1 PFDN6 RNF10 CTSE DHRS7C BRIX1 NICN1 SLC25A13 PRRC1 DHCR24 HEATR1 JKAMP CD37 SLA SEM1 HOXA9 PDXP SELENBP1 TUBB2B SLC9A9 HDAC2 HBD ATP8B4 HSBP1 PEX6 PPM1D MAD2L2 SAR1A MYG1 SLC25A37 RFC3 HMGB3 MTREX HLA-DMA MAGT1 KHDRBS1 TCN2 SPRYD3 XPO5 RCN2 DCAF12 NHSL3 IGF1R SRSF9 NKX3-2 UCK2 TMOD4 CTSG ABTB1 CLOCK MELK DMTN BUB1B RASIP1 INTS2 PLEKHO2 C12orf75 SMG5 YPEL2 NOTCH1 RFTN2 CCNC IFI30 CST7 COL8A1 HSP90AB1 DDIT4L PPM1M ACACB PPP1R3C CYBA SAC3D1 C1S B4GAT1 MAGOH ELANE PROS1 SLC46A3 LSM7 FAM24B TSPAN6 C5AR1 UBA7 ACTR3 CHCHD6 COL21A1 TANGO2 HLA-E ARHGAP30 DAP LAMP5 TMEM69 CNN3 HSPE1 HES5 CFLAR CENPQ ADIPOR1 SERTAD1 EPM2AIP1 ARHGAP1 ADGRL1 MGP TXNDC9 PPP2R2A NPTN LONP1 MS4A7 BUB1 PDGFC DHPS ASH2L FANCL UQCRHL SMYD1 KDM1A S1PR4 COCH PDP1 LDB3 TRIP12 CLC ATP8B2 ADPRS SERPINA5 FPR1 RASAL3 ADH1A AMT GSPT1 RPL39L RPS28 NDUFAF2 ATP1A2 HOMER2 HERC1 DNAAF2 SLC35B2 PTK7 APOE UGDH MAPK6 NCEH1 ST6GALNAC6 FH SIX4 HAT1 DPEP2 PRR7 NCOA7 RNASE3 P3H4 MS4A6A RND3 EHD1 FGD5 TDRD1 TFAP2C UBQLN2 LZTS1 SPDL1 NANS CD79B PPP1R14A FCHSD2 COMMD10 CASQ1 HSPB2 SUSD3 ZNF586 PRKCH BAG6 CHAF1B PIGK EEF1E1 P4HA2 KRT10 TUSC3 GART SGCA KXD1 MYOM1 ARHGDIB CCNG1 GALNT15 MRGPRF CYTH4 TNFRSF14 HNRNPA2B1 CHRDL2 MTFP1 SUMF1 YPEL3 BOP1 RAPGEF3 SYNPO2L MYO1G NIPSNAP1 MCEMP1 CDK4 SUSD1 IFI27 IL17D HLA-DRA AARS1 TOM1L1 NCOR2 HP CLEC3A GFI1B HDIP1 GET1 MYD88 PLEKHG3 BSDC1 TLCD5 ITGAE EPSTI1 CYP1B1 CHMP2B TNNC2 WDR12 AQP9 MAP4K1 NME1 STK3 DES CARD9 IFITM2 TOMM34 UGCG RANBP1 IRS2 SMNDC1 TMEM237 CTDSPL SLC7A10 CD302 SLC46A2 CDC5L MED10 NUP214 STOM SLC35F2 INSIG1 FRZB HLA-DOA SF3B4 DHRS1 COL15A1 BTG2 RIMS3 ALDH7A1 HMGN4 CUTC WLS DDX17 SMPDL3A F5 CHD9 DEXI ARHGAP4 ITGA2B LCP2 SLC2A3 DROSHA CXCL12 TEK COXFA4 IRAK1 TCFL5 MT1F RANBP10 FDPS SDHAF3 SEPHS1 ZBED8L PLVAP EIF3A DPT ENO3 RASD1 NDN TYW2 PLCB2 PLEKHA1 SPARCL1 MTPN CADM1 TRMT112 ST13 MRPS10 MMP8 HEPN1 MIS12 JPT1 UQCRC2 GLO1 TIPIN S100A9 NIPA1 YIF1A PRG3 MT1G JADE2 GUCY1A1 P2RY8 FANCI E2F3 NDRG4 CXCL14 RGS2 CSNK2B TMEM54 RNASEH2A PRKAB2 CLEC4A ADI1 HTRA1 TM9SF2 NDEL1 MTBP WWC1 HBG2 TRIB3 MED20 RIPK2 TPST1 KLF1 FOLR2 HBG1 WHR1 BCL6B G0S2 PLD6 NSMCE2 PCGF2 TMCC2 ABRACL CYGB S100P ACTC1 DENND2A MRPS30 RASGRP3 DHRS9 VWCE SLC38A1 MRPL9 PEBP4 GPC3 NCK1 FKBP5 SLC2A5 FMO3 FAM110A HHATL ARHGEF3 PPID CASQ2 JPH3 ART3 CBS ACP6 TNFSF9 TPSB2 TRAK2 SUB1 EIF4EBP1 SCML1 FBXL6 OSTF1 NAXE COX6C CD74 NFE2 SLC22A16 SMYD3 AIF1 ROMO1 ISL1 DUSP23 PPP1R16B DOCK11 ATOSB RASGRP2 RBIS CCNB2 CDK1 NAP1L5 SFRP4 RADX DUSP1 CCNB1IP1 FHOD1 TGFBR3 CCL3 RBP4 CNIH1 PPP1CC IL33 PRPSAP2 HOXD11 FOXC2 TATDN1 ARHGAP9 RHOC UBE2V2 PSMB10 PAQR3 RPL7 PECAM1 FCGRT IGSF6 ERGIC2 MNDA TRA2B RETREG1 FAF2 ZBTB16 SAMSN1 SLC4A1 INTS13 NTPCR RGS1 RP9 PTTG1IP AGRN TRRAP SERPING1 ATAD3A POLR2J3 PSMG1 MEX3C TRIM21 WDR54 SLC30A3 TCP1 COMP APOBEC3B ME1 CD79A PDRG1 PIK3IP1 IFT25 DENND2D MTHFD2 GPM6B ADO NIFK PHKG1 SRGN SLIT2 RPL23 LHFPL6 PIMREG MED30 ELOVL5 PLCL2 LDB2 TCEAL2 CDCA8 C1QTNF5 NXF1 PYCR1 CDCA4 SEPTIN11 ACVR1 CELSR3 CCL19 MGST3 HCST RUVBL1 GAS1 TRIT1 LY86 HAVCR2 RDH5 MEDAG PLA2G2A KLF6 KLF2 WSB2 FAM241B FERMT3 RGS5 YES1 PPP2R5A CYBRD1 CD93 CD247 SH2B3 SLC6A15 CERT1 HMGCS1 UBE4A RNASE2 CMPK1 DLX1 YEATS2 RPL23A
Column: medi-104-e40240-s001.xlsx-S2-Tag

Genes (57): IRF2 BAX GPX4 BAK1 AIM2 CASP5 GSDMD TNF CHMP7 GZMA TP53 CASP6 SCAF11 PYCARD NLRP1 CHMP4A CHMP3 NLRC4 CHMP2A CASP3 CASP4 GSDMB HMGB1 NAIP ZBP1 CHMP2B IRF1 GSDME PRKACA IL6 GSDMC NLRP9 NLRP7 CASP1 NLRP3 CYCS IL1B ELANE IL1A CASP8 NLRP2 GSDMA APIP CHMP6 TP63 PLCG1 NOD1 CHMP4C DHX9 TIRAP NLRP6 PJVK CHMP4B IL18 GZMB CASP9 NOD2
Column: medi-104-e40240-s001.xlsx-S5-Pyroptosis-related_genes_from_literature_and_databases

Genes (21): CYCS CASP8 IL18 CASP1 TP63 CASP9 IRF1 AIM2 IL1A PRKACA GPX4 TP53 DHX9 CASP3 CHMP2A TNF CHMP2B IL1B PLCG1 BAK1 BAX
Column: medi-104-e40240-s001.xlsx-S6-IL6

Paper: PMC11749676
